Paper: PMC6854886
Gene lists read by software from the paper's tables and supplementary files (Rummagene). Names were converted to human gene symbols, whatever the organism studied; row order is not kept.

Column: 40425_2019_784_MOESM2_ESM.doc-2-Gene
Caption: all received resection of the tumors at the Sun Yat-sen University Cancer Center between **2**  Additional file 2: Table S1. Patient characteristics. Table S2. siRNA target sequences of EZH2 and IRF1 gene. Table S3. Sequences of primers for quantitative real-time PCR. Table S4. Antibodies used in current study. Table S5. Sequences of primers for PD-L1 promoter luciferase reporter plasmids construction. Table S6. ChIP primers used in current study
Genes (5): CD274, IFNGR1, IFNGR2, JAK1, JAK2
